Paper: PMC10746608 (part 20 of 37)
Source: Rummagene, which extracts columns of genes from supplementary tables. Genes are given as human symbols even where the study used another organism, and not in the table's order.

Column: 427_2023_709_MOESM4_ESM.xlsx-SOX2_targets_enrichment-Unnamed_70
Caption: goal, we first performed enrichment analyses on the lists of the known targets of **4**  Supplemental data file 4. GO analyses of TFs KLF4, MITF, NR3C1, and SOX2. (XLSX 2673 kb)
Genes (135): AGO1, AGO4, AKR1B10, ANAPC10, AP3B1, APC, ARAP3, ARHGAP32, ARHGEF39, ATM, ATP2A2, ATP2B2, AXIN1, BAMBI, BCAR1, BDNF, BTG2, C1QBP, CALM1, CALM3, CAP1, CARM1, CBX6, CDK1, CDK16, CDK2, CLTA, CNOT6L, CREBBP, CTNNB1, CYP1A1, DAB2, DNMT3B, DYNLL1, ECT2, ELOC, ESRRG, FAM135A, FER, FGF10, FGF13, FGF17, FGFR1, FGFR3, FOS, FYN, FZD3, FZD5, FZD7, FZD9, GADD45B, GADD45G, GFRA2, GJB3, GNAS, GNB5, GNG12, GSK3B, GSPT2, H2BC12, HHEX, HLA-DRA, HMOX1, IGF1, IL6, ITGB1, ITGB5, JAG1, KCND2, KCNJ5, KCNJ8, KRAS, LAMC1, LAMC3, LEP, LGMN, LPAR5, LYN, MAP2K7, MAP3K1, MAP4K4, MAPK12, MDM4, MED18, MED25, MKRN1, MON1B, MOV10, MYD88, MYO9A, NFATC2, NFATC3, NR0B2, NRP2, PARVA, PFKP, PIGV, PIP5K1A, PIP5K1B, PJA1, PLA2G12B, PLEKHG6, PNPLA3, PPARA, REPS1, RGCC, RGL1, RGMA, SDC1, SERPINH1, SLC7A11, SORT1, SSH2, STAT1, STAT5A, SUGP2, SYK, TAB1, TCF4, TERF2, TFAP2B, TGFB2, TP73, TPI1, TUBB, UBA2, UBE2N, VANGL2, VEGFA, WNT10A, WNT7B, WT1, XRCC5, YWHAE, ZIC3

Column: 427_2023_709_MOESM4_ESM.xlsx-SOX2_targets_enrichment-Unnamed_71
Caption: goal, we first performed enrichment analyses on the lists of the known targets of **4**  Supplemental data file 4. GO analyses of TFs KLF4, MITF, NR3C1, and SOX2. (XLSX 2673 kb)
Genes (123): AGO1, AGO3, AP2A1, ARAP2, ARF3, ARHGAP24, ARHGAP5, ARNT, ATP2B1, ATP2B2, B4GALNT1, BAIAP2, BCL3, BCL6, BDNF, BMP2, BMPR1B, CACYBP, CALM1, CALM2, CALM3, CAV1, CD28, CDK1, CDKN1C, CDSN, COL1A2, COL9A3, CREBBP, CTNNA2, CTNNB1, CXCL8, DEDD2, DUSP1, DUSP9, EDEM1, EIF2AK2, ELL2, EXOC7, FAF1, FARP1, FER, FGF13, FGF19, FGFR1, FGFR2, FGFR3, FLNC, FLT4, FN1, FOXN3, FZD6, GAB2, GADD45A, GADD45B, GJB5, GNG11, GRB2, GSK3A, GSK3B, H2BC21, HLA-DRA, HMOX1, HTR2C, ID3, IFNGR1, ITGB1, ITGB3, JARID2, JMY, JUN, JUP, KALRN, KAT2B, KIF15, KLF6, KRAS, KSR1, L1CAM, LAMTOR3, LPAR6, MAP3K2, MAPK1, MAPK10, MCF2, MDM2, MED17, NCOR1, NFATC2, NFKBIA, NFKBIB, NFYA, NRP1, PARVB, PEMT, PHC1, PHF10, PLAUR, PNPLA3, PRSS23, RAB5A, RAC2, RALGDS, RARG, RHOD, ROBO2, RPS27L, SMAD3, SNAI2, SRGAP1, SRSF1, ST3GAL5, TGFBR2, TLE5, TP73, TRIM5, UBE2O, UPF3B, VANGL2, VAV3, VPS37A, WEE1, WNT7B

Column: 427_2023_709_MOESM4_ESM.xlsx-SOX2_targets_enrichment-Unnamed_72
Caption: goal, we first performed enrichment analyses on the lists of the known targets of **4**  Supplemental data file 4. GO analyses of TFs KLF4, MITF, NR3C1, and SOX2. (XLSX 2673 kb)
Genes (126): ABCC4, ADRA1D, AGO2, AMOTL1, ARAP1, ARF4, ARHGAP32, ARHGEF19, ATP2B1, AXIN2, BCAP31, BCAR1, BCL6, BDH1, BDNF, BID, BMPR1A, BMPR2, BMX, C1QBP, CALM1, CALM3, CBX4, CCNG1, CDK2, CDKN1B, CLDN11, CLTC, COL1A2, COPS5, CXCL12, DOCK4, DUSP6, DUSP9, DYNLL1, EGF, EGR1, EGR2, EIF2AK3, EMP1, FAS, FASN, FGF12, FGF13, FGF14, FGFR3, FOS, FSTL1, FZD6, FZD8, GADD45A, GJB7, GNB5, GNG12, GRB2, GSK3B, GSPT1, HIPK3, HNRNPC, HSD3B1, ID3, IGF1, IL6, ITGB1, ITGB3, ITGB5, JAG1, JAK3, JUN, JUP, KLF9, MAP2K6, MAP3K11, MAP3K3, MAPK10, MDM2, MTMR10, MUC13, NEUROG1, NFKBIA, NFKBIB, NOTUM, NR0B1, NR4A3, NR5A2, NUP88, PDE10A, PHC3, PHF20, PIGY, PIK3CD, PIP5K1B, PIP5K1C, PLA2G4E, PLCD3, PRDX2, PROX1, PSMA1, PTK2, PTK2B, PTPRU, RAC2, RAD50, RBL2, RGL1, RHOA, ROBO1, SDC1, SERPINA3, SNAI1, SPRY2, SPTBN1, SSH3, ST14, STAT1, TAB3, TEAD1, TFAP2C, TNFRSF10B, TNK2, TRIP12, U2AF1, VWA5A, WASL, WNT10A, ZIC3

Column: 427_2023_709_MOESM4_ESM.xlsx-SOX2_targets_enrichment-Unnamed_73
Caption: goal, we first performed enrichment analyses on the lists of the known targets of **4**  Supplemental data file 4. GO analyses of TFs KLF4, MITF, NR3C1, and SOX2. (XLSX 2673 kb)
Genes (116): AGO2, APH1A, ARAP3, AREG, ARHGAP10, ARSD, ATM, BCAR1, BCL2, BCL6, BDNF, BRIP1, C1QBP, C2CD5, CALM1, CALM2, CBX2, CCDC124, CDC7, CDK19, CDK5, CFLAR, COL1A2, CTNNB1, DDA1, DDR1, DLC1, DUSP6, DYNC2I2, DYRK3, EEA1, EGF, EIF2AK2, ELL3, FABP5, FAM135A, FARP1, FASLG, FGF12, FGF18, FGFR1, FGFR2, FLT1, FSTL3, FZD2, FZD7, FZD9, GAB1, GCLM, GIT1, GNAQ, GNG11, GNG12, GRB2, HCK, HNRNPC, HSP90AB1, HTR1A, HTR2A, IL2, ISG15, ITGB3, ITGB5, ITGB8, JAK1, JUN, KRAS, LIMK2, LPAR5, MAP3K3, MAPK10, MAPK12, MDM2, MED12, MTMR12, NDFIP1, NOP58, NRP1, NRP2, NUP88, PCCA, PIK3CA, PIP5K1B, PLCD4, POT1, PSMF1, PTEN, PTK2, PTPN2, RAC2, RASGRF1, RASGRF2, RGL1, RGMA, RHEB, RRAS2, RXRG, SDK1, SENP2, SFPQ, SLC7A7, SORT1, STARD13, SYK, TAF1B, TCN1, TEAD2, TGFBR3, TJP3, TP73, TUBG1, UBE2K, VASP, VPS37B, WEE1, XRCC4

Column: 427_2023_709_MOESM4_ESM.xlsx-SOX2_targets_enrichment-Unnamed_74
Caption: goal, we first performed enrichment analyses on the lists of the known targets of **4**  Supplemental data file 4. GO analyses of TFs KLF4, MITF, NR3C1, and SOX2. (XLSX 2673 kb)
Genes (122): ACOX1, ADRA1B, AGO3, AGO4, APBB1IP, APOB, ARFGAP3, ARHGEF18, ARPC1A, ATM, BCL2L1, BMPR1A, BMPR2, CADM3, CALM1, CALM2, CALR, CAPZB, CD200R1, CDK1, CDK12, CITED1, CLTC, COL5A1, CYCS, CYP1A1, DNMT3B, DUSP6, EGR3, EMP3, FARSA, FAS, FERMT2, FGF10, FGFR1, FLT4, FYN, FZD5, FZD7, FZD8, GADD45G, GJB5, GLI2, GNG11, GNG13, ID1, ITGAV, ITGB1, ITGB3, JUP, KCNC2, KIF2C, KRAS, LEFTY1, LGMN, LPIN1, MAD2L1, MAP3K1, MAP3K11, MDM2, MED14, MYO5A, NABP1, NCOR1, NCSTN, NFATC3, NFE2L2, NFKBIA, NPHS1, NPM1, NR2F6, NR4A2, NTRK3, PAFAH2, PDPK1, PFKP, PHC3, PHOX2B, PIGX, PKIA, PPARGC1A, PPM1A, PRDX1, PSMA1, PSMA8, PTEN, PTK2, PTPN6, PTPRS, RGL2, RGS10, RHEB, RHOA, RHOB, RRAS2, RUNX1T1, SERPINA1, SHH, SIPA1, SMAD3, SNAI2, SRP54, SSH1, ST14, ST3GAL6, STARD13, STAT3, TAB1, TFF3, TGFB2, TIMP1, TJP2, TNFAIP2, TOX3, TRIM32, TRIP10, TXNRD1, U2AF2, VAV3, WNT7B, XBP1, ZNF34

Column: 427_2023_709_MOESM4_ESM.xlsx-SOX2_targets_enrichment-Unnamed_75
Caption: goal, we first performed enrichment analyses on the lists of the known targets of **4**  Supplemental data file 4. GO analyses of TFs KLF4, MITF, NR3C1, and SOX2. (XLSX 2673 kb)
Genes (109): ADAMTSL1, ADRA1A, AGO4, AP2A1, ARAP1, AREG, ARF3, ARPC1A, AXIN1, BMP2, BRK1, CADM1, CALM1, CALM2, CAV1, CD27, CD36, CDC42SE2, CDKN1C, CHMP1A, CHST13, CNOT11, COLGALT2, CTNNB1, CTSL, CUL4B, CYLD, DLG1, DPYS, EGLN1, EIF4G3, ESPL1, EZH2, FAS, FERMT2, FGF17, FGFR1, FGFR2, FGFR3, FOS, FZD5, FZD6, GADD45B, GGA2, GNAO1, GNG13, GRB2, H2AC18, HIP1, HSPB1, IGF1, IQSEC1, ITGB3, ITGB5, JARID2, JUP, KIFC3, LCN2, LEFTY1, LPAR6, LPIN1, MAP3K12, MED13, MOV10, MYD88, NCOA3, NCOR2, NF1, NFATC4, NOXA1, NR0B2, PAFAH1B1, PBX1, PCCB, PIK3CA, PIK3CD, PIP5K1C, PKIA, PLA2G4A, PLCB4, PLCH1, PLK2, POLR2E, PPARGC1A, PPARGC1B, PTK2, PTK6, RAB4A, RAC1, RASGRF1, REG4, RHOA, RRAS, RWDD3, SAA2, SERPINH1, SH3KBP1, SIVA1, SNAI2, STAT3, TBC1D4, TFF1, THRAP3, VAMP1, VAV2, WNT7A, WNT7B, YWHAQ, ZEB2

Column: 427_2023_709_MOESM4_ESM.xlsx-SOX2_targets_enrichment-Unnamed_76
Caption: goal, we first performed enrichment analyses on the lists of the known targets of **4**  Supplemental data file 4. GO analyses of TFs KLF4, MITF, NR3C1, and SOX2. (XLSX 2673 kb)
Genes (109): AGO1, AHCTF1, ALPL, ARNT2, ARPC1A, ATM, BRK1, CALM2, CASP3, CAV1, CAV2, CBX5, CDC42SE2, CDK2, CDKN1B, CHD1, CHL1, CLTC, CNKSR2, COL1A2, CREBBP, CRY1, DNM1, DUSP9, EEF2, EIF4G2, ELL2, ELOC, ENAH, FAS, FASN, FDFT1, FGF10, FGF13, FGFR1, FGFR2, FGFR3, FKBP1A, FLRT3, FN1, FZD6, FZD7, FZD9, GADD45B, GCK, GDI1, GGA1, GNAO1, GNG13, GRB2, H3-3B, HBEGF, HERPUD1, HEXB, HIPK2, HMOX1, HSPA2, ID3, IFIH1, IGF1, IL2, IL6, IRF7, JUN, JUP, KRAS, KSR2, LAMC2, MCF2, MON1B, MOV10, NME8, NUBPL, PAX6, PBX1, PIK3CD, PIP5K1C, PLCB1, PLCG1, PLIN2, PLPP3, PPARD, PSD3, PTEN, PTPRS, PYGB, RAB5A, RAC1, RDX, RHEB, RHOA, ROBO1, RRAS2, RYR3, SDCCAG8, SERPINA1, SLC29A3, SLC2A12, SLC44A3, STAM, TAB1, TEAD1, TFDP1, TNFAIP3, VAV2, VAV3, VIL1, WNT7B, ZNF254

Column: 427_2023_709_MOESM4_ESM.xlsx-SOX2_targets_enrichment-Unnamed_77
Caption: goal, we first performed enrichment analyses on the lists of the known targets of **4**  Supplemental data file 4. GO analyses of TFs KLF4, MITF, NR3C1, and SOX2. (XLSX 2673 kb)
Genes (109): ADRA2A, AGO1, AGO3, AHCTF1, AP2B1, ARF3, ARHGAP1, ARHGAP10, ARHGAP27, ARHGAP8, AXIN2, BCL2, BLMH, CALM1, CAP1, CDK6, CDKN1B, CDKN2B, CEBPZ, CLTA, COL2A1, CXCL12, DCP1A, DECR1, DIAPH1, DNM2, DUSP4, DUSP6, DYNC1I2, EEA1, EHD1, EIF2S1, EXOC4, FASLG, FASN, FGF10, FGFR2, FGFR3, FKBP1A, FZD6, FZD7, FZD8, FZD9, G6PC2, GAB2, GADD45G, GIT1, GJB2, GLI3, GNB2, GNG12, GNG13, GSK3B, GTF2A1, HSPA5, IL6, ITGA3, ITGAV, ITGB5, JUN, KANK1, KAT2B, KRAS, LAMB3, LAMC1, LAT, LYZ, MAP3K1, MCF2, MCM3, MICAL2, MXD1, MYD88, NLGN1, NOG, NOXA1, NUP88, PDPK1, PHC1, PHC3, PHOX2A, PIK3C3, PIK3CD, PLCG1, PLK2, POLR2J, PPARD, PPARG, PPP3CA, PRKAR2A, PTPN6, RAC2, RALGDS, RGS12, RHOH, RPLP1, SDR16C5, SH3KBP1, SIPA1L2, SLC44A4, STAT1, TAB3, TEAD2, TUBA1A, UPF3B, WASL, WRN, ZEB1, ZNF496

Column: 427_2023_709_MOESM4_ESM.xlsx-SOX2_targets_enrichment-Unnamed_78
Caption: goal, we first performed enrichment analyses on the lists of the known targets of **4**  Supplemental data file 4. GO analyses of TFs KLF4, MITF, NR3C1, and SOX2. (XLSX 2673 kb)
Genes (112): ABTB3, ACTR2, AGO2, AGO4, AP2A1, ARF4, ARHGAP26, ARHGAP5, ARHGAP8, AXIN1, BCAR1, BCL2, BCL2L1, BTG2, CADM2, CAMK2B, CBX4, CCKAR, CD36, CDKN1B, CIITA, COL14A1, COL1A2, CTSA, CXCL3, CXCR4, CYP26B1, DENND1A, DIAPH3, DLG2, DUSP5, DUSP9, EGF, EGLN3, EHD2, ELL3, EPN2, F5, FASN, FERMT2, FGF10, FGF13, FGF17, FGF19, FZD8, FZD9, GADD45A, GADD45G, GGA3, GJB2, GJB4, GLI2, GPR45, HEXA, HSP90AB1, HSPA1B, IFNG, ITGA3, ITPKB, KANK1, KRT24, LAT, MAP3K12, MAPT, MCM3, MDM2, MRAS, NBEA, NCEH1, NFATC4, NFKBIB, NR2F2, NR4A3, PCDH7, PDE7A, PDPK1, PIK3CA, PPARA, PPP3CA, PRIM2, PSMF1, PTK2, RAC1, RAC2, RAD50, RARG, RCOR1, RHOA, RHOF, RPS26, SHH, SIPA1L3, SLC22A7, SLC44A1, SNAP25, SORBS1, SRSF11, ST3GAL1, ST8SIA4, STX16, SURF1, TAB1, TLR3, TOP2A, TREX1, TRIM4, VAV3, VEGFA, WASL, WNT7A, WNT7B, YWHAG

Column: 427_2023_709_MOESM4_ESM.xlsx-SOX2_targets_enrichment-Unnamed_79
Caption: goal, we first performed enrichment analyses on the lists of the known targets of **4**  Supplemental data file 4. GO analyses of TFs KLF4, MITF, NR3C1, and SOX2. (XLSX 2673 kb)
Genes (107): AATF, ADAMTSL4, AGO1, AGO2, AGO4, ALAS1, APC, APOB, ARHGAP28, ARPC1A, ATP2A2, B3GALNT1, BAIAP2, BCL2L1, BDKRB2, BDNF, BOC, BRF2, C2CD5, CAMK2D, CDC42EP4, CDC7, CDK6, CDKN1B, CPM, CSRP2, EGFR, EGLN2, EXOC5, FERMT2, FGF14, FGF17, FGF18, FGFR1, FGFR2, FZD6, FZD8, G6PC2, GJB3, GJB4, GSK3A, H4C1, HDAC1, HOXC13, IDUA, IGF1, IL6, IRF9, ITGA1, KITLG, L1CAM, LAMC3, MAPK12, MDM2, MET, MRAS, MTHFR, MYD88, NCOR1, NF1, NFATC3, NFKBIA, NLGN1, NR2F6, P4HA2, PARVA, PDCD6IP, PHC1, PIK3CD, PIP5K1C, PLCD3, POU5F1, PRIM1, QPRT, RAC1, RAC2, RARG, RASGRF2, RGL2, RHEB, RHOB, RHOD, RND2, RRBP1, SDC1, SDK2, SERPINA3, SHH, SIPA1L1, SLC2A12, SLC44A2, SLC7A5, SPRY2, ST3GAL2, SYK, TEAD3, TET1, TGFBR2, TNFRSF21, TNK2, TRAF6, TUBA3C, VAV3, WNT7A, XPO1, XRCC4, ZNF250

Column: 427_2023_709_MOESM4_ESM.xlsx-SOX2_targets_enrichment-Unnamed_80
Caption: goal, we first performed enrichment analyses on the lists of the known targets of **4**  Supplemental data file 4. GO analyses of TFs KLF4, MITF, NR3C1, and SOX2. (XLSX 2673 kb)
Genes (102): ABCD3, ADAMTSL3, ADAR, AGPAT5, APC, ARAP2, ARHGAP26, ARHGEF12, ARHGEF4, ARPC1A, BDKRB2, BECN1, BGLAP, BTG1, CAP1, CAV1, CD38, CDC42BPA, CDK19, CDK2, CENPA, CLTC, CSRP1, CTNNB1, CXCL6, DDC, DNM3, EFHC2, EHD1, ELAVL1, EZH2, F13B, FASN, FDFT1, FGF10, FGF14, FGF19, FGFR3, FLI1, FZD8, FZD9, GADD45G, GJB3, GNAI1, GNAQ, GPRC5B, GRB2, HEXB, HEY1, ID2, IL6, ITGB3, ITGB8, ITPK1, JAKMIP1, LEF1, LIMS2, LPAR5, MAPK10, MDM2, MGLL, MOV10, MYD88, NCK2, NF1, NFATC2, NOG, NR2F2, PARVB, PAX6, PCSK6, PIK3CA, PIK3CD, PLCD4, PLCG1, PMEPA1, PPARGC1A, PPP1R15A, PRKAG1, PRKAG2, PSMA1, RAC2, RASGRF1, REST, RHEB, RHOA, RPLP1, RPS27L, RPS29, SERPINA1, SLC2A1, SMARCA2, SRC, SSB, STAT1, TDP2, TEAD4, TP73, VAV2, VDR, WDR59, WNT7A

Column: 427_2023_709_MOESM4_ESM.xlsx-SOX2_targets_enrichment-Unnamed_81
Caption: goal, we first performed enrichment analyses on the lists of the known targets of **4**  Supplemental data file 4. GO analyses of TFs KLF4, MITF, NR3C1, and SOX2. (XLSX 2673 kb)
Genes (102): ABI2, AGO1, AGO2, ALPL, APBB1IP, ARAP3, AREG, ARHGAP24, ARHGAP8, ATM, ATP6V1B1, AXIN1, AXIN2, B3GALNT1, BRF1, CAMK1D, CBX2, CD28, CDC42EP1, CDK2, CDKN1B, CENPC, CLTC, CNOT3, COL1A2, CREBBP, CTNNB1, CTSD, CTSW, CTSZ, CXCL8, DLG1, EDEM1, EGFR, EPN3, EZH2, FAF2, FGF17, FGF18, FGF19, FGFR1, FGFR2, FN1, GADD45G, GNAI2, GNB2, GRB2, HAND1, HDAC2, HDAC6, HEXA, HIP1, HSPA2, HSPB1, IGF1, ITGAV, ITGB8, KIT, KRAS, LAMC2, LIMK2, LIMS1, LMNB2, LPAR5, LPAR6, LRP5, MAPK10, MAPRE2, MECOM, MED16, MLH1, MYO9A, NCOA1, NFATC2, OASL, PAX3, PBK, PBX1, PCSK5, PDPK1, PSMB3, PSMF1, PTEN, PTK2, RAC1, RAC2, RARG, RASA3, RHOA, RHOB, RPS29, SRC, SRPRA, TADA3, TH, TIMP1, TNFAIP3, VAV2, WNT7B, YAP1, ZDHHC21, ZEB2

Column: 427_2023_709_MOESM4_ESM.xlsx-SOX2_targets_enrichment-Unnamed_82
Caption: goal, we first performed enrichment analyses on the lists of the known targets of **4**  Supplemental data file 4. GO analyses of TFs KLF4, MITF, NR3C1, and SOX2. (XLSX 2673 kb)
Genes (97): AGO3, ARHGAP1, ARHGAP24, ARHGAP4, ATM, AXIN2, BHLHE40, BMP2, CCL2, CCN4, CDK1, CDK12, CDK6, CHKA, CHST8, COL2A1, CREBBP, CTSV, CXXC5, DOCK2, DYRK3, EHD2, EIF2AK3, F5, FAF2, FASLG, FGF10, FGF13, FGF18, FGF19, FGR, FLT1, FZD8, GAB1, GADD45G, GDF5, GDI1, GHR, GNAS, GNG12, GPAT4, GRB2, HBEGF, HBP1, HDAC1, INHBA, ITGAV, JMY, JUN, KRAS, LEF1, LPAR6, MAGED2, MAP3K11, MAPK12, MCM7, MED18, MMRN1, NANOG, NCOA1, NCOA2, NF1, NR1H2, PAFAH1B1, PAK1, PCSK5, PHLPP1, PKIA, POU5F1, PRKAG1, PRKAG2, PSMA8, PSMB1, RAB5A, RABEP1, RAC1, RAD50, RASA4, RHEB, SCN3A, SH3BGRL3, SLC2A1, SLC2A3, SLC7A7, SPHK2, SRP54, STAT3, SUFU, TAF12, TET1, VANGL1, VAV2, VAV3, VLDLR, VPS37A, WNT8A, ZNF250

Column: 427_2023_709_MOESM4_ESM.xlsx-SOX2_targets_enrichment-Unnamed_83
Caption: goal, we first performed enrichment analyses on the lists of the known targets of **4**  Supplemental data file 4. GO analyses of TFs KLF4, MITF, NR3C1, and SOX2. (XLSX 2673 kb)
Genes (102): ACVR1B, ADAMTS5, ADRB3, AGO2, AGO4, AHCY, AKR1B1, APC, ARAP1, ARAP3, AREG, ARHGAP1, ARHGAP23, BCAR1, BCL2L1, CALM1, CALR, CASP9, CD28, CDC42EP5, CDK1, CDK19, CDK6, CDKN1B, CITED2, CLTA, CTNNB1, DMD, DOCK1, EGFR, EXT1, EZH2, FGF17, FGF18, FGFR1, FGFR3, FLT4, FMNL3, GADD45G, GIT1, GJB5, GNAQ, GNAS, GPC1, GRB2, HCK, HEY2, JAK3, KANK1, KIF14, KRAS, LAMC1, LEFTY1, LEO1, LPAR5, MARCKS, MDM2, MED17, MMP16, MYO1C, NCOA2, NDC1, NEO1, NFATC4, NPHS1, NR1H3, PARP8, PHF20, PIK3CA, PLAUR, POU5F1, PPP3CA, PRICKLE3, PRKAG1, PRKAG2, PRPS1, PSMB3, PTGS2, PTK6, RAC1, RASA1, RHEB, RHOB, SH3KBP1, SLC10A2, SLC7A11, SMARCD3, SP3, SPTBN1, SRC, SUMO1, SURF1, TACR3, TAF13, TGFBR2, VAV3, VEGFC, WNT7A, WRN, YAP1, ZNF43, ZNF655

Column: 427_2023_709_MOESM4_ESM.xlsx-SOX2_targets_enrichment-Unnamed_84
Caption: goal, we first performed enrichment analyses on the lists of the known targets of **4**  Supplemental data file 4. GO analyses of TFs KLF4, MITF, NR3C1, and SOX2. (XLSX 2673 kb)
Genes (98): ABHD16A, ACVR1C, AGO1, AKAP13, APC, ARF6, ARHGAP32, ARHGEF12, ATM, AVPR1A, CALM1, CDC42EP4, CDK5, CLIC1, COL2A1, COL6A1, CTNNB1, CTSS, CX3CL1, CXCL8, CXXC4, DENND1A, DNAJC6, DUSP10, DUSP4, DYNC1I2, EIF2AK4, FGF10, FGF12, FGF18, FYN, GIT1, GJB5, GNAI1, GNAS, GNB2, GRB2, GRN, GSTA4, HDAC1, HMGCR, HSP90AA1, ITGA3, KCNK2, KIF14, KIT, KRAS, LATS2, LCK, LEF1, LPAR6, MAPK12, MAPK9, MBD2, MDM2, MED16, NCOA3, NFATC4, NUP62, OSBPL10, PAK5, PARP8, PHC1, PHC3, PIK3CD, PLP1, PMM1, PRKAG1, PRKAG2, PRR5, PSMB1, PSMB3, RAB7A, RAC2, RARG, RASGRF2, RCOR1, RHEB, RHOA, RNMT, RRAS2, SERPINI1, SHPRH, SLC6A1, SPTBN2, STAM, STARD10, STX5, TAB1, TOX3, UCK2, VANGL1, VAV2, VAV3, VPS37B, WASL, WNT7A, ZNF254

Column: 427_2023_709_MOESM4_ESM.xlsx-SOX2_targets_enrichment-Unnamed_85
Caption: goal, we first performed enrichment analyses on the lists of the known targets of **4**  Supplemental data file 4. GO analyses of TFs KLF4, MITF, NR3C1, and SOX2. (XLSX 2673 kb)
Genes (102): ACTR2, ADA, AP2A1, AP2B1, APBB1IP, APC, ARFGAP3, ARHGAP5, ARL4A, ARPC1A, BCL9, BIRC5, BLNK, BMPR1A, CALM3, CASP3, CDC42EP3, CGNL1, CHKA, CIDEA, CIPC, COL1A2, COL9A3, CTNNB1, CYCS, DCC, DIAPH3, FASN, FGF13, FGF17, FGF19, FGFR1, FGFR2, FGFR3, FLT1, FMNL3, GNAI2, GNAS, GNG2, GRB2, GRM7, GSK3B, GSTA3, GTF2H1, HDAC2, HIPK2, HOXC13, HSD17B12, ITGA5, KRAS, LMNA, LMNB2, LYN, MBD5, MED12, MED18, MKRN1, MLH1, MMP7, NEDD9, NKD1, NME1, OSBPL11, OSBPL1A, PAK6, PAX6, PDPK1, PECAM1, PIK3CA, PPARD, PRKAG2, PSENEN, PSMB1, PTPRF, PYGM, RAC1, RASA2, RASGRF1, RGS10, RHEB, RIPK2, RNASE12, RPLP1, RPS21, SERPINA3, SLC6A2, SMG7, SMPD2, TAGLN, TBL1X, TJP1, TRAF6, TRAK1, TRDN, VAMP3, VAV2, VAV3, WASL, WDR59, WNT11, ZNF496, ZNF655

Column: 427_2023_709_MOESM4_ESM.xlsx-SOX2_targets_enrichment-Unnamed_86
Caption: goal, we first performed enrichment analyses on the lists of the known targets of **4**  Supplemental data file 4. GO analyses of TFs KLF4, MITF, NR3C1, and SOX2. (XLSX 2673 kb)
Genes (97): ADAMTS5, AGO2, AGPAT2, AKR1B10, ALPL, ANLN, APBB1IP, ARHGAP5, ARHGEF12, ARIH1, ARPC1A, ATM, BMPR1A, BTG2, CALM3, CASP3, CD28, CDC42EP2, CDK2, CLTC, CRB2, CTNNA2, CTNNB1, DDAH1, EDEM1, EGFR, FGF10, FGF14, FGF18, FGF19, FGFR1, FGFR2, FGFR3, FMNL2, GAS6, GFRA1, GNG2, GNG4, GRB2, GSK3A, GTF2H2, H2AC20, HK2, HSPA12A, ITGA1, ITGA5, ITGB3, ITPKB, JAK3, KIT, KRAS, LITAF, LRRC49, MAP3K11, MAPK1, MCM7, MED17, MTHFR, NANOG, NFKBIA, NKD2, NOXO1, NR2C2, OSBPL11, PAK3, PCNT, PDPK1, PIK3CD, PPP1R12B, PTK2, PTPN6, PYGL, RAC2, RAD51B, RAPGEF5, RBM4B, RGS10, RHOA, RPS24, SERPINA1, SLC16A1, SLC20A1, SLC2A8, SMPD3, SQLE, STON2, TBP, TEAD4, TMF1, TOX3, TRAPPC10, VANGL2, VASP, VAV3, VEGFA, WDR26, ZNF43

Column: 427_2023_709_MOESM4_ESM.xlsx-SOX2_targets_enrichment-Unnamed_87
Caption: goal, we first performed enrichment analyses on the lists of the known targets of **4**  Supplemental data file 4. GO analyses of TFs KLF4, MITF, NR3C1, and SOX2. (XLSX 2673 kb)
Genes (98): ADCY1, AEBP2, AGPAT3, AREG, ARHGAP32, ARHGAP5, ARHGEF3, ASH2L, CALM1, CALM3, CALR, CAP2, CDK12, CDKN1B, CENPU, CLTC, COPZ2, CTNNB1, CTSZ, DAGLB, DCN, DDAH1, DDX21, DLC1, DNM1, DOCK1, DOCK4, DUSP14, DUSP5, EIF2AK3, ELAVL2, ENAH, ERBB4, FASLG, FASN, FGF10, FGF12, FGF18, FGF19, FGFBP1, FGFR1, GGTLC2, GNA13, GNB2, GNG8, GRB2, H2AC18, HDAC9, ID2, ITGA3, ITGB1, JAK1, JAK3, KIF11, KITLG, LEFTY2, MAP3K11, MAP3K12, MAPK9, MCF2L, MDM4, MED12, MED17, MED27, MET, MMP24, MTHFS, NECTIN4, NEDD4, NFIX, NFKBIZ, NR4A2, OLA1, OSBPL11, PAPSS1, PCSK9, PDPK1, PHC3, PLCB4, PPP1R12B, RAC1, RALB, RARG, RASGRF2, RHOA, RPS23, SLC7A5, SMPD2, SNAI1, SSRP1, STAT1, STAT3, TAB1, TCF3, TRPC4, WWTR1, YAP1, YES1

Column: 427_2023_709_MOESM4_ESM.xlsx-SOX2_targets_enrichment-Unnamed_88
Caption: goal, we first performed enrichment analyses on the lists of the known targets of **4**  Supplemental data file 4. GO analyses of TFs KLF4, MITF, NR3C1, and SOX2. (XLSX 2673 kb)
Genes (96): ACER3, ADRB3, AEBP2, AGPAT4, AHNAK, AKAP12, ANXA1, AREG, ARF6, ARHGAP6, ATM, BCL2, BMAL2, BTG1, CALM2, CALR, CD36, CDC42EP1, CDK12, CDK2, CDKN2B, CLTA, CRYBA4, CTNNB1, CTSW, CYP1A1, DIAPH1, DNM2, DUSP4, DYNLL1, EGR2, EZH2, FARP2, FGD5, FGF18, FGFR2, FOS, GGTLC1, GNB5, GNG4, GRB2, GSK3B, H2AC18, HAND1, HDAC1, ID1, ITGA1, ITGB1, JAK1, KIF9, KRAS, LEF1, MAPK1, MDM2, MED12, MED14, MED16, MET, MGLL, MOV10, MRAS, MYD88, NCOA1, NCOA3, NECTIN3, NUDT21, PCGF6, PRDX6, PRKAG1, PSMA8, PSMB9, PTEN, PTK6, PTPRF, RAC1, RAC2, RAD52, RASGRF1, RGMB, RHOB, RHOD, SECTM1, SH3PXD2A, SHKBP1, SMPD3, SPRY2, ST8SIA2, STAT3, THBS1, TOP2A, TP73, TTC14, UBL3, VAV2, WASL, WNT11

Column: 427_2023_709_MOESM4_ESM.xlsx-SOX2_targets_enrichment-Unnamed_89
Caption: goal, we first performed enrichment analyses on the lists of the known targets of **4**  Supplemental data file 4. GO analyses of TFs KLF4, MITF, NR3C1, and SOX2. (XLSX 2673 kb)
Genes (94): AKAP13, AP2B1, AREG, ARHGAP4, ARHGAP6, ARHGEF4, ASH2L, ASPH, ATOSB, AXIN1, BCAR1, BCL2L1, CAMK1, CASP9, CDKN1B, CHD4, CLIC5, CNOT8, COPZ1, CST3, CTNNB1, CTSL, CUX1, CXCL1, CYP1A1, DIAPH3, DOCK1, DUSP1, DUSP4, E2F3, EDN1, EIF2AK4, EPN2, FAS, FGF10, FGF18, GAB2, GNB5, GRB2, GSK3A, GSK3B, HK2, HNRNPK, HSPB1, ITGA9, ITGB5, KIF11, LMBR1, MAPK9, MCU, MDM2, MED14, MED26, MRAS, MTF2, NECTIN2, NF1, NPLOC4, NPM1, NRIP1, PAFAH2, PAX9, PBXIP1, PCGF5, PCSK2, PKN2, PLCB4, POLR3A, RAB7A, RAC1, RALB, RAPGEF4, RDX, RHOA, RRAS2, RXRA, SH3BP1, SLC7A7, SMPD2, SNAI1, SNAI2, SSR4, STAB2, SYK, TARBP1, TCF7L1, TIMP1, TTLL7, USH1C, VAV2, WIF1, WNT8A, YES1, ZNF254

Column: 427_2023_709_MOESM4_ESM.xlsx-SOX2_targets_enrichment-Unnamed_90
Caption: goal, we first performed enrichment analyses on the lists of the known targets of **4**  Supplemental data file 4. GO analyses of TFs KLF4, MITF, NR3C1, and SOX2. (XLSX 2673 kb)
Genes (89): ACTC1, AGO3, AGPAT2, AGRN, AREG, ARHGAP4, ARHGEF1, BCL2, BID, BTG1, C1GALT1, CA2, CALM1, CAMK1, CASP3, CBY1, CDKN1B, CDKN1C, CDKN2C, CLINT1, CLTA, COL9A3, CSF3R, CTCF, DHFR, DUSP6, EGFR, F5, FERMT2, FGFR1, FGR, FOS, GAB1, GFRA2, GLI3, GPC4, GRB2, GRIK2, GYS2, HOXC13, IFNGR1, ITGA9, ITGB5, ITPKA, KRAS, LAMA2, LDB1, LRRC1, LRRFIP1, MAP3K11, MED13, MED14, MNAT1, MTF2, NFE2L2, NFIA, NHS, NPS, OS9, OXCT1, PARD6G, PIK3CA, PLA2G12B, PLA2G1B, PLA2G4E, POLR2E, PPT1, PSENEN, PSMB9, RAD51C, RGMA, RHOA, RNASE12, SLC7A1, SLC7A11, SNAI2, SPSB2, SRC, ST8SIA2, STAG2, STAMBPL1, TGFBR2, THBD, TUBA1A, UPF3B, WNT7B, YAP1, ZNF250, ZNF496

Column: 427_2023_709_MOESM4_ESM.xlsx-SOX2_targets_enrichment-Unnamed_91
Caption: goal, we first performed enrichment analyses on the lists of the known targets of **4**  Supplemental data file 4. GO analyses of TFs KLF4, MITF, NR3C1, and SOX2. (XLSX 2673 kb)
Genes (94): AGO4, AKAP12, ARL5B, ASAP3, BTG2, CALM1, CASP3, CASQ2, CDC42SE2, CDKN1B, CTNNB1, CXCL3, DNM3, DUSP12, EGFR, ENAH, ENOPH1, FGF1, FGF10, FGFR1, FKBP14, FLT1, FOXC1, GNG8, GNLY, GRB2, GYS1, HCK, HCLS1, HSPA12A, IL10, IL15, KIF15, KIT, KRAS, KSR1, L1CAM, LAMA1, LAMA2, LAMC3, LEF1, LIMS2, LRRC1, MAP3K12, MAPK9, MDM2, MED13, MED16, MED17, MED29, MICB, MMP10, NCOR2, NKD1, NR2E1, NUMA1, PCGF3, PEMT, PHF20, PKIG, POLR3B, PPP1R2, PPP3CA, PRKAG2, PSMB3, PSMB9, PSMC2, PTPN13, RAB21, RAB5A, RARS1, RDX, RHOA, RHOU, RIPK2, RRAS2, SELENBP1, SEMA5A, SERPINA3, SLC25A20, SLC7A8, SP3, SPP1, SPSB1, SQLE, TAB1, TBL1X, THBS1, TIMP2, TP73, VAPB, VAV2, VAV3, WASF1

Column: 427_2023_709_MOESM4_ESM.xlsx-SOX2_targets_enrichment-Unnamed_92
Caption: goal, we first performed enrichment analyses on the lists of the known targets of **4**  Supplemental data file 4. GO analyses of TFs KLF4, MITF, NR3C1, and SOX2. (XLSX 2673 kb)
Genes (92): ACTR1A, AKAP12, AKAP13, AP2A1, AREG, ARHGAP35, ARHGEF1, ARHGEF12, ARL4C, BCAR1, C1QBP, CALM2, COL2A1, COL9A3, COX20, CXCL5, CXCR4, DBN1, DLC1, ELOVL1, ENAH, ENC1, EPN3, ETS1, EVL, FAF1, FGF10, FGF13, FGFR2, FLT1, GLI2, GLUD1, GNAI1, GNB5, GRB2, HK3, HSP90AB1, IFNGR2, ITGB3, ITGB8, KAT2B, KIFC1, LAMA1, LEF1, LGMN, MAPK1, MAPK9, MDM2, MED18, NECTIN1, NEDD1, NFIB, NFIL3, NKD2, NRP2, PARP1, PHC3, PIK3CA, PKIG, PLA2G4A, PLA2G4E, PLCB1, PRKAG1, PSMB1, PTK2, RARG, RHOA, RIGI, RMND5B, RNF139, RPS29, SH3KBP1, SMPD3, SPP1, SPRED2, SPTLC2, SRC, STAT3, SUFU, TBL1X, TCF7L2, TIMP2, TTLL1, UBAP1, UPF3B, VAV2, VAX2, WASF2, WDR1, WNT8A, ZIC2, ZNF41

Column: 427_2023_709_MOESM4_ESM.xlsx-SOX2_targets_enrichment-Unnamed_93
Caption: goal, we first performed enrichment analyses on the lists of the known targets of **4**  Supplemental data file 4. GO analyses of TFs KLF4, MITF, NR3C1, and SOX2. (XLSX 2673 kb)
Genes (88): AGO1, AKAP13, ANKRD1, ARF3, ARG2, BTG1, CALM2, CASP4, CASP9, CCN1, CD48, CENPF, CITED2, CNOT12, ENC1, ERCC2, FGF10, FGF12, FGF13, FGF2, FGFR3, FLT4, FOS, GAB1, GBE1, GK, GLB1, GNA11, GNAI2, GPRC6A, GRB2, HAS2, HCCS, HTT, IFNGR2, ITGA5, ITGAV, ITGB5, KAT2B, KIF13B, KRAS, L1CAM, LAMA4, LEFTY2, LIMS1, LMNA, MECP2, MED17, MET, MOV10, MRAS, NCOA3, NCOR1, NDUFC1, PAK1, PARD6G, PGRMC2, PIK3CA, PKN2, PLCB1, PRKAG2, PRR5, PSMB1, PSMC2, PTHLH, RABEP1, RAC2, RASA1, RGMA, RGS3, RHOQ, RIPK2, RPLP1, RPS29, S1PR3, SPRED1, SRC, STON2, TCF7L1, TRADD, TUBB2B, UBA2, UCK2, UPP1, VAV2, WASF3, WNT7A, XPO1

Column: 427_2023_709_MOESM4_ESM.xlsx-SOX2_targets_enrichment-Unnamed_94
Caption: goal, we first performed enrichment analyses on the lists of the known targets of **4**  Supplemental data file 4. GO analyses of TFs KLF4, MITF, NR3C1, and SOX2. (XLSX 2673 kb)
Genes (86): ACP5, ACVR2A, ADSS2, AGRN, AKR1B1, ALDH1A3, ANKRD1, ASAP1, BRCA1, CAB39L, CAND1, CD36, CDKN1B, CFL1, CLTC, COL6A1, COL9A3, DACT3, DLL1, DNAJC6, DUSP9, EXOSC4, EZH2, FGF3, FGFR3, FOS, GLUD2, GNB5, GNG2, HK2, ID1, IL10, IRAK3, KIF11, KIF2C, KIT, KITLG, LAMA3, LAMA4, LYPLA1, MAPK4, MECOM, MED12, MET, MTMR10, NCK2, NELFA, NFYA, NPLOC4, NRIP1, NUP35, PARD6B, PDPK1, PIK3CA, POLR2J, POLR3E, PPP1R12B, PSMA1, PTEN, PTK2, RAC2, RAPGEF5, RASGRF2, RCOR1, REPS1, RHOB, RRAS2, SCHIP1, SGSM3, SH3PXD2A, SLC25A4, SMPD2, STAT1, TAL1, TBL1X, TIMP1, TJP2, TMED3, TTLL9, TTN, UCP2, VAMP3, WNT7B, XPO1, YWHAE, ZNF43

Column: 427_2023_709_MOESM4_ESM.xlsx-SOX2_targets_enrichment-Unnamed_95
Caption: goal, we first performed enrichment analyses on the lists of the known targets of **4**  Supplemental data file 4. GO analyses of TFs KLF4, MITF, NR3C1, and SOX2. (XLSX 2673 kb)
Genes (82): AATF, ADAMTS8, AGO3, ARHGEF17, ARHGEF4, ARNT2, ASAP2, ASH2L, ATM, BTG2, C1QBP, CAMK1G, CAMK2B, CCNT2, CD47, CKS1B, DUSP10, DUSP6, EGF, EXOSC9, FARP2, FASN, FGF12, FGF4, FGFR2, FGFR3, GAB2, GNA13, GNG4, GRB2, HNRNPC, ICA1, ITGA5, KIF1C, LAMA3, LAMC3, LEFTY2, LEO1, MAPK12, MED14, MET, MIS18A, NCOR1, NFYB, NPM1, PDE4B, PDLIM4, PIGA, PIK3CD, PLA2G4A, POLR3G, PTMA, RAB7A, RAC1, RAC2, RANGAP1, RHOA, RPS29, SCN9A, SERPINB3, SGK1, SH3PXD2A, SHH, SLC44A3, SLC7A11, SPHK2, SPSB4, SRPRA, STAT3, STAT4, TEAD1, THBS2, TLK1, TLR4, TRADD, TRAF6, VAV2, WASL, WNT11, WNT7A, ZNF219, ZNF250

Column: 427_2023_709_MOESM4_ESM.xlsx-SOX2_targets_enrichment-Unnamed_96
Caption: goal, we first performed enrichment analyses on the lists of the known targets of **4**  Supplemental data file 4. GO analyses of TFs KLF4, MITF, NR3C1, and SOX2. (XLSX 2673 kb)
Genes (83): AGK, AGO4, ANKRD6, AP3S1, AREG, ARF6, ARHGEF18, BMI1, C1QBP, CALB2, CALR, CAMK2B, CAMK2D, CAP1, CCNA2, CD24, CD36, CENPH, CHD4, CHMP7, CLTA, CNOT6L, COL9A3, COX7B, CTNNA1, CTSD, DCAF11, DOCK1, ELOVL5, FARP1, FBXO27, FGFR2, FHL2, FJX1, FLNB, FLT4, GAB2, GAS6, GNA14, GNG8, GPS1, HCK, HHAT, IGF1R, IL2RG, MAP3K11, MAPK10, MAPK12, ME1, MECOM, MED13, MED16, MED23, MET, MYD88, MYH9, NEFL, NR5A2, NRTN, NTRK3, NUF2, PCSK6, PHF20, PIGK, PLCB4, PPT1, RAPGEF4, RASGRF1, RRM2, SERPINB4, SLC44A4, SPRY2, STAT1, TBX3, TCEA1, TEAD2, TGFBR2, THBS1, THBS2, TIMP1, TXNRD1, USF1, ZNF462

Column: 427_2023_709_MOESM4_ESM.xlsx-SOX2_targets_enrichment-Unnamed_97
Caption: goal, we first performed enrichment analyses on the lists of the known targets of **4**  Supplemental data file 4. GO analyses of TFs KLF4, MITF, NR3C1, and SOX2. (XLSX 2673 kb)
Genes (81): ADAMTS9, ANXA1, AP2A1, AP2M1, APC, AREG, ARF6, ARHGEF1, ARL4D, BCL2L1, BRD8, CAMK2D, CD36, CD44, CDKN1B, CHL1, CLINT1, COP1, CTNNA3, CTNNB1, CYP1A1, CYP26C1, DUSP6, EED, EGFR, ELOVL2, ERCC6, EXOC7, EZH2, FASLG, FGF10, FGF5, FNTA, G0S2, GNA15, GRB2, GYS1, HBEGF, HEY1, HMGB3, HNRNPAB, HSPB1, ITGB3, JAK3, KIT, KSR2, LCA5, LIMK2, MAPK1, MCF2, MEIS1, MET, MGLL, MMP7, MTMR12, NCOA1, NCOR2, NOXO1, NUF2, PASD1, PPM1A, PPM1B, PRKAG1, RAB8B, RAC2, RALB, RARA, RPS21, RPS29, SCN2A, SEMA3C, STAT1, TCF7L1, TEAD3, THBS1, TIMP1, TNRC6C, UBE2D3, UPK1A, VEGFA, ZNF124

Column: 427_2023_709_MOESM4_ESM.xlsx-SOX2_targets_enrichment-Unnamed_98
Caption: goal, we first performed enrichment analyses on the lists of the known targets of **4**  Supplemental data file 4. GO analyses of TFs KLF4, MITF, NR3C1, and SOX2. (XLSX 2673 kb)
Genes (80): ABCC3, ADCY4, AGO1, ALMS1, ARHGAP6, BAIAP2, BCOR, BGN, CAP1, CASP10, CCND1, CD24, CHL1, COX6C, CTNNA2, CTNNB1, CTSB, DENND2D, DST, DYRK2, EGFR, ENAH, FASLG, FGD1, FGF10, FGFR1, GLI3, GNG2, GPAM, GRHL1, H2AC20, HBEGF, HINT1, HSPB1, IFNG, ITGA5, ITGA9, KIF15, KPNA2, LAMC2, MAPK10, MMP13, MUC13, NELFE, NR1H3, OGDH, PAK6, PARD6B, PDPK1, PIK3C3, PIK3CA, PPARG, PPM1B, PRKAG2, PTEN, RAB7A, RAC2, RAPGEF4, RARA, REST, RGS14, RHOA, RORA, RPS21, RPS24, SEMA3D, SH3GL2, SLC44A1, STAT1, STAT3, TAF4, TBP, TEAD1, TEAD4, THBS3, TK1, VEGFA, YAP1, ZIC5, ZNF367
